Paper: PMC3119038
Source: Rummagene, which extracts columns of genes from supplementary tables. Genes are given as human symbols even where the study used another organism, and not in the table's order.

Column: v1.xml-Table_2-Symbol
Genes (26): ATP5F1C BCL2L1 BNIP3 COX4I1 COX7A2 DBI DBT ECHS1 FIS1 FYN GATM HADH HADHA HSD17B10 MOBP MTCH1 NDUFC2 NDUFS2 OPA1 PDK2 PSEN1 SDHC SLC25A4 SOD2 TIMM8B TST
